Gene lists read by software from the paper's tables and supplementary files (Rummagene). Names were converted to human gene symbols, whatever the organism studied; row order is not kept.

Genes (12): ATM, BAX, CXCR2, FLT4, GNAI1, GNG11, GNG2, LIMK2, MAP2K1, NOX4, PIK3CB, PTGS2
Column: v1.xml-Table_1-Genesymbol

Paper: PMC4591212
